Source: Rummagene, which extracts columns of genes from supplementary tables. Genes are given as human symbols even where the study used another organism, and not in the table's order.

Genes (27): ADAMTS9 AGO2 ATG10 ATG14 ATG5 CXCR6 DEK ELAVL1 FLOT1 FOXO1 FOXO3 HMGB1 HNRNPD LDHA MAP1LC3A MTDH OLR1 PARD3 PHB2 PHF8 SIRT1 TWIST1 ULK1 UPP1 VAMP2 WNT5A YAP1
Column: fcell-12-1348894.nxml-TABLE_1-Expression_level

Genes (5): ATG12 ATG14 ATG9A HMGB1 UPP1
Column: fcell-12-1348894.nxml-TABLE_1-Downstream_targets

Paper: PMC11199412
